Paper: PMC4140750
Source: Rummagene, which extracts columns of genes from supplementary tables. Genes are given as human symbols even where the study used another organism, and not in the table's order.

Column: pone.0105443.s001.docx-1-Fragments
Caption: previously reported by our group, and eight isolates available in GenBank (Table S1 in **File S1**)  Supporting tables. Table S1, The sources of HSP70h gene and complete genome of PBNSPaV isolates referred from GenBank. Table S2, Primers used for the amplification of the genomes of PBNSPaV isolates Pch-WH-1, Plm-WH-3 and Pch-GS-3. (DOCX)  Click here for additional data file
Genes (6): F5, F3, ATP5PF, F7, F8, F2
